Paper: PMC4446831 (part 2 of 2)
Source: Rummagene, which extracts columns of genes from supplementary tables. Genes are given as human symbols even where the study used another organism, and not in the table's order.

Column: 12920_2015_101_MOESM1_ESM.xlsx-SAM_early_HOX_vs_late_HOX_Lund-Unnamed_3
Genes (918): AADAC, ABHD3, ACAA2, ACOT7, ACP3, ACP5, ACSL1, ACTN1, ADA, ADAM19, ADAMDEC1, ADAP2, ADISSP, ADM, AGO2, AIF1, AIF1L, AKR1B1, ALDH1A1, ALYREF, AMOT, ANGPT1, ANGPTL2, ANKRD13A, ANKS1A, ANLN, ANPEP, ANXA1, ANXA2R, ANXA3, ANXA9, AP1S2, APBB1IP, APOBEC3A, APOC1, APOE, AQP9, ARHGAP15, ARHGAP9, ARID3A, ARRB1, ASAP1, ASAP2, ASF1B, ASPM, ATAD2, ATL2, ATL3, ATP6V0E2, ATP6V1B1, AUNIP, AURKA, AURKB, B4GALT3, BAIAP2L2, BARD1, BCAR3, BCAT1, BCL2L12, BCO1, BEGAIN, BEND6, BIN1, BIRC5, BLM, BLVRB, BOLA2, BORA, BPGM, BPNT2, BRCA1, BRIX1, BRSK1, BTK, BUB1, C12orf56, C12orf75, C1GALT1, C1QC, C1R, C1S, C1orf162, C2CD4B, C5orf46, CA2, CA4, CALD1, CALU, CAMK1G, CAPG, CARHSP1, CAV1, CAVIN1, CAVIN3, CBX2, CCDC167, CCL13, CCL2, CCL3, CCL3L3, CCL4, CCL4L2, CCL5, CCL8, CCN1, CCN2, CCNA2, CCNB1, CCNB2, CCNE1, CCNE2, CCR7, CD14, CD163, CD19, CD2, CD247, CD248, CD37, CD38, CD48, CD52, CD53, CD6, CD7, CD83, CD86, CD99, CDA, CDC20, CDC25B, CDC45, CDC7, CDCA3, CDCA5, CDCA7, CDCA8, CDH11, CDH13, CDK1, CDK4, CDKN2A, CDKN2D, CDKN3, CDR2L, CEACAM5, CELSR3, CENPA, CENPE, CENPF, CENPK, CENPL, CENPM, CENPN, CENPQ, CENPW, CEP55, CERCAM, CFB, CHAF1B, CHEK1, CHI3L2, CHN1, CHST15, CHST7, CIP2A, CITED4, CKAP2L, CKS1B, CKS2, CLDN3, CLDN8, CLIC3, CLIC4, CMPK1, CNFN, CNN3, CNTNAP2, COCH, COL10A1, COL15A1, COL1A1, COL1A2, COL3A1, COL4A1, COL4A2, COL5A1, COL5A2, COL6A1, COLGALT1, COPRS, CORO1A, CORO1C, COX7B2, COXFA4L3, CPA3, CPAP, CPVL, CRABP2, CRH, CRIP1, CSAG1, CSAG2, CSF2RA, CST7, CSTA, CT45A3, CT45A6, CTAG2, CTHRC1, CTNNAL1, CTPS1, CTSK, CTSL, CTSV, CX3CL1, CXCL1, CXCL10, CXCL11, CXCL13, CXCL16, CXCL2, CXCL5, CXCL8, CXCL9, CYBB, CYP11A1, CYP26B1, CYP51A1, CYTIP, DAB2, DBI, DCBLD2, DDIAS, DEGS1, DEK, DENND2A, DHCR24, DHDH, DHFR, DKK1, DLGAP5, DLL3, DNAJB11, DNMT1, DOCK10, DOCK11, DOCK2, DPM1, DPP4, DPYSL2, DRAM1, DSC2, DSG3, DTL, DUSP14, DUSP23, DYNC2I2, E2F2, E2F7, EBP, ECE2, ECT2, EDN1, EDNRA, EFNA1, EFNA2, EGR2, EHD1, ELAPOR1, ELOVL4, ELOVL5, EML1, EMP1, EPCAM, EPHX1, EPSTI1, EXOG, EZH2, F3, F5, FADS1, FAM161A, FAM216A, FAM25A, FAM43A, FANCE, FANCG, FANCI, FAP, FAR2, FBLN1, FBN2, FCER1G, FCGR2A, FCN1, FEN1, FGFBP1, FIRRM, FLVCR2, FNBP1, FNDC1, FNDC4, FOXD1, FOXD2, FOXM1, FOXN2, FPR3, FSTL1, FUOM, FZD2, FZD9, GABBR2, GADD45G, GAGE6, GALK1, GALR2, GAS1, GAS6, GBP1, GBP4, GBP5, GCLM, GCNT3, GDPD3, GFPT1, GGCT, GGH, GIMAP4, GINS2, GLA, GLIPR1, GLIPR2, GMNN, GMPS, GNE, GNG4, GNLY, GOLPH3, GOLT1B, GP1BB, GPNMB, GPR183, GPR37, GPR68, GPSM1, GPSM2, GPT2, GPX3, GPX8, GREM1, GSDMC, GSK3B, GUCA2A, GUCY1A1, GYPC, GZMA, GZMB, GZMK, H1-0, H1-2, H2AC25, H2AZ1, H2BC12, H4C15, H4C8, HAPLN3, HAT1, HCAR2, HCAR3, HCLS1, HCST, HELZ2, HEYL, HJURP, HLA-DMA, HLA-DMB, HLA-DOB, HLA-DPA1, HLA-DQA1, HLA-DRA, HLA-DRB1, HLA-DRB4, HMGB2, HMGCS1, HMMR, HMOX1, HOMER2, HOPX, HPCAL1, HPSE, HROB, HS3ST3A1, HSD11B2, HSD17B6, HSF2BP, HSPB8, ICOS, IFI30, IFI6, IFIT1, IFIT2, IFIT3, IFITM1, IFITM2, IFITM3, IFNG, IGF2BP3, IGFL1, IGLL1, IGSF6, IGSF9, IL13RA2, IL17D, IL17RB, IL1B, IL1R2, IL32, IL36G, IL37, IL6, IL7R, IMPA2, INSIG1, IRF8, ISG15, ISG20, ISL1, ISLR, ITGA5, ITGB2, ITPKA, JCHAIN, KCNG1, KCNJ2, KCNK12, KCNMB4, KDELR2, KDELR3, KHDRBS3, KIF11, KIF14, KIF15, KIF18A, KIF20A, KIF22, KIF2C, KIF4A, KIFC1, KITLG, KNTC1, KRT14, KRT20, KRT23, KRT33B, KRT6B, KRT80, KRT86, KRTDAP, LAG3, LAGE3, LAIR2, LAMA4, LAMP3, LAYN, LCN2, LCP1, LDLR, LGALS1, LGALS7, LHX2, LILRA5, LILRB3, LILRB4, LIPG, LIX1L, LMCD1, LMNB1, LMNB2, LOX, LPCAT1, LPIN1, LRRC20, LRRC26, LRRC32, LTB, LY96, LYL1, LYLDT1, LYN, LYZ, MAD2L1, MAD2L2, MAFA, MAFB, MAGEA10, MAGEA4, MAGEA6, MAGEA9B, MAP6D1, MATCAP2, MCEMP1, MCM10, MCM2, MCM3, MCM4, MCM5, MCM6, MCUB, MCUR1, MDC1, ME1, MED1, MELK, MESP1, METRNL, MEX3B, MFAP2, MFGE8, MGAT4A, MGP, MLF1, MMD, MME, MMP11, MMP25, MMP3, MMP9, MND1, MNS1, MPP1, MRPL36, MRPS17, MS4A6A, MSANTD3, MSH6, MSN, MT1A, MT1G, MT1H, MT1X, MT2A, MTFR1, MTHFD2, MUC15, MUC16, MYB, MYDGF, MYLK, MYO1G, MYO5A, MZB1, NAMPT, NANS, NASP, NAV2, NCAPG, NCAPG2, NCEH1, NCF1, NDC80, NDE1, NEDD9, NEK2, NETO2, NEU1, NEURL3, NFIB, NFIL3, NHERF1, NIBAN2, NID2, NKG7, NMU, NOCT, NOD2, NPC1, NRCAM, NREP, NRIP1, NRM, NRP1, NUCB2, NUF2, NUP107, NUPR1, NUSAP1, OASL, OIP5, OLFM4, OLFML2B, ORC6, OSBPL10, OSER1, OTUD1, PAGR1, PAPPA, PAQR4, PARPBP, PBK, PCLAF, PDCD5, PDE4B, PDGFRB, PDGFRL, PDIA5, PDRG1, PDXK, PDXP, PDZK1IP1, PEA15, PECR, PEG10, PFKFB4, PGD, PGM2L1, PHGDH, PI3, PIGU, PIK3AP1, PIM2, PIMREG, PLA2G7, PLAAT3, PLAU, PLAUR, PLCXD3, PLEK, PLEKHA4, PLEKHF1, PLEKHO1, PLK4, PLOD1, PLS3, PLXNA1, PMEL, PMP22, POC1A, POGLUT3, POLA2, POLE2, POLE3, POLQ, POMGNT2, POSTN, PPM1D, PPP1R14C, PPP1R14D, PPP1R18, PPT1, PRC1, PRDX4, PRELID3A, PRICKLE1, PRIM1, PRKCI, PROS1, PRPS2, PRR11, PRRX2, PRSS3, PRSS8, PRXL2C, PSAT1, PSD2, PSG6, PSMB7, PSMB9, PSMG1, PTGDS, PTH2R, PTMS, PTTG1, PXDN, RAB3IL1, RAD1, RALBP1, RARRES1, RASAL3, RASGRP1, RASL11B, RASSF2, RBP1, RBPMS2, RCAN1, RCN3, RECQL4, RENBP, RFC3, RFC4, RFC5, RGS1, RGS10, RGS2, RGS20, RGS4, RHBDL3, RMI1, RMI2, RNASE1, RNASE7, RNASEH2A, RNF144A, RNF144B, RNF24, ROR2, RPA3, RPN2, RRAGD, RRBP1, RRM1, RRM2, RSAD2, RSRC1, RTN3, RTN4R, RTTN, RUMY1, RUMY4, RUNX3, S100A10, S100A12, S100A14, S100A7, S100A7A, S100A8, S100A9, SAA2, SAC3D1, SACK1D, SALL4, SAMSN1, SBSN, SCD, SCIN, SEC24D, SELENOM, SELL, SEPTIN3, SERP1, SERPINA1, SERPINA3, SERPINB2, SERPINB7, SERPINE2, SERTAD4, SFN, SFRP2, SGCE, SGO1, SGO2, SH2B3, SH3GL2, SH3KBP1, SHISA2, SHROOM3, SIRPA, SLBP, SLC11A2, SLC12A8, SLC16A10, SLC1A3, SLC25A19, SLC25A43, SLC29A4, SLC2A3, SLC2A5, SLC2A6, SLC31A1, SLC31A2, SLC39A2, SLC39A8, SLC41A2, SLC5A6, SLC7A1, SLC7A5, SLC7A7, SLCO4A1, SLFN11, SMCO4, SMG5, SMS, SNCA, SNCAIP, SNRPB, SNTB1, SNX10, SNX30, SNX4, SNX8, SOD2, SOX2, SOX9, SPACA9, SPC25, SPDL1, SPHK1, SPIN4, SPNS1, SPRR1A, SPRR1B, SPRR2A, SPRR2D, SPRR2F, SPRR3, SQLE, SQOR, SRD5A1, SRGN, SRXN1, STAT1, STC1, STC2, STEAP1, STIL, STK3, STOM, STX19, STX2, SULF1, SULF2, SURF4, SUSD2, SUSD3, SUZ12, SYT11, TACC3, TAGLN2, TAP1, TAP2, TARS1, TCF4, TEAD2, TEDC2, TENM1, TENT5C, TESK2, TFAP2C, TFRC, TGFBI, TGM2, THY1, TIMELESS, TK1, TLCD1, TM4SF1, TMEM106C, TMEM132A, TMEM158, TMEM200A, TMEM45A, TMSB15A, TMSB15B, TNC, TNFAIP6, TNFRSF12A, TNFRSF19, TNFRSF1B, TNFSF13B, TOMM34, TOMM5, TOP2A, TOPBP1, TOX2, TPSAB1, TPST1, TPX2, TRIB3, TRIP13, TRMT5, TROAP, TSPAN4, TSPAN5, TTC32, TTK, TUBA1A, TUBA1C, TUBA3D, TUBB, TUBB2A, TUBB2B, TUBB3, TUBB6, TWSG1, TXNRD1, TYMS, TYRO3, TYROBP, UAP1, UBD, UBE2C, UBE2S, UBE2T, UBE2V2, UCHL1, UCK2, USP1, USP13, VAMP7, VASH2, VASN, VGLL3, VIM, VKORC1L1, VRK1, VTCN1, WARS1, WAS, WNK4, XKRX, YWHAH, YWHAQ, ZBED2, ZDHHC18, ZEB2, ZIC2, ZMYND19, ZWINT

Column: 12920_2015_101_MOESM1_ESM.xlsx-HOXA2-bound_genes-HOXA2-bound_genes_among_the_upregulated_genes_of_the_HOXA2-A6_HOXB2-B8_expressors
Genes (143): ACOXL, ADGRV1, ADHFE1, AHI1, ANO6, ANXA10, ARHGAP32, ARRDC4, ASB13, ATF7IP2, ATP8B1, BAZ2B, BCAS1, BCKDHB, BCL11A, BCL11B, BMP7, CADM1, CAMK1D, CAPN12, CAST, CDC50B, CHD9, CNTN3, CSTF2T, CTSO, CYB5R1, DACH2, DAPL1, DHRS3, DRC11, EDARADD, ELF3, ELF5, F2RL1, FAAH, FAM117B, FAM13A, FAM50B, FAT1, FGGY, FIG4, FOXC1, FOXO1, FOXQ1, FRMD6, GATA3, GNAI1, GOT2, ICA1, IGF1R, IGFBP4, IRS1, IRX3, ITGB6, KIF13B, LHPP, LMBRD1, LPAR1, LRBA, LRMDA, LYPD6, LYPD6B, MACROH2A2, MAP3K5, MECOM, MLLT10, NDUFA10, NECTIN1, NEDD4L, NFE2L2, NSA2, PCCA, PDE4D, PDE7B, PHACTR3, PHLPP1, PKIA, PLA2G4A, PLCG2, PPARGC1B, PPFIBP2, PPP1R9A, PRKD1, PTPRM, PTPRN2, RAVER2, RERE, RGS17, RNLS, RPRM, SAMM50, SEMA6A, SERP2, SH3RF1, SKAP1, SLC14A1, SLC25A12, SLC2A9, SLC44A3, SLC5A7, SLC9A1, SLIT3, SLITRK6, SMAD3, SMAD6, SORL1, SPAG16, SPATA18, SPRED2, SPRY2, SSH3, ST3GAL1, STK32A, TBC1D4, TBX3, TFB1M, TGFBR2, TGFBR3, TMED10, TMEM154, TMEM51, TNNT3, TOX3, TP63, TRIB2, TRIM2, TSHZ2, TTC8, USP3, USP47, UST, WEE1, XRCC5, YJU2B, YPEL5, ZBTB20, ZFHX3, ZMIZ1, ZNF503, ZNF608, ZNF827, ZSWIM6

Column: 12920_2015_101_MOESM1_ESM.xlsx-QTC_genes-Lipid_Metabolism_QTC
Genes (40): ACAA1, ACER2, ACSL5, ADIRF, ATP8B1, BCAS1, CAPN5, CYP2J2, CYP4F22, DENND2D, DHRS2, DNAJA4, FAM174B, FAM3B, FBP1, FOXA1, GATA3, GGT6, GOLT1A, HMGCS2, HPGD, ICA1, LARGE1, PKHD1, PPARG, PPFIBP2, RAB11A, RAB15, RNF128, S100P, SLC29A3, SLC44A3, SNCG, SPINK1, ST3GAL5, TBX3, TGFBR3, TMEM51, TRAK1, VSIG2

Column: 12920_2015_101_MOESM1_ESM.xlsx-QTC_genes-Keratinization_QTC
Genes (22): AHNAK2, DSG3, FGFBP1, GSDMC, HOXD10, HOXD11, IL20RB, KRT14, KRT5, KRT6A, KRT6B, KRT6C, LGALS7, LYLDT1, RHCG, SERPINB4, SFN, SPRR2A, SPRR2D, SPRR2F, TGM1, VSNL1

Column: 12920_2015_101_MOESM1_ESM.xlsx-QTC_genes-Late_Cell_Cycle_QTC
Genes (126): ANLN, ASF1B, ASPM, ATAD2, AUNIP, AURKA, AURKB, BIRC5, BLM, BRCA1, BUB1, CBX2, CCNA2, CCNB1, CCNB2, CCNE2, CDC20, CDC25B, CDC45, CDC7, CDCA3, CDCA5, CDCA7, CDCA8, CDKN3, CENPA, CENPE, CENPL, CENPM, CENPW, CEP55, CHAF1B, CHEK1, CIP2A, CKAP2L, CKS2, COPRS, CTPS1, CTSV, DLGAP5, DNMT1, DTL, DYNC2I2, E2F2, ECT2, EZH2, FADS1, FANCI, FEN1, FIRRM, FOXM1, GINS2, GMPS, GPSM2, H2AZ1, HJURP, HMGB2, HMMR, HROB, KIF11, KIF14, KIF15, KIF18A, KIF20A, KIF2C, KIF4A, KIFC1, KNTC1, LMNB1, MAD2L2, MCM10, MCM2, MCM4, MCM5, MCM6, MCUB, MELK, MMD, MNS1, MSH6, NCAPG, NCAPG2, NDC80, NEK2, NUF2, NUSAP1, OIP5, PAQR4, PIMREG, PLK4, POC1A, POLA2, POLE2, POLQ, PRC1, PRIM1, PRR11, PTTG1, RFC4, RFC5, RNASEH2A, RPA3, RUMY1, RUMY4, SACK1D, SGO1, SLC25A19, SLFN11, SNRPB, SNX8, SPC25, STIL, TEDC2, TIMELESS, TK1, TOP2A, TPX2, TRIP13, TROAP, TTK, TUBA1A, TUBA1C, TYMS, UBE2C, UBE2T, ZWINT
